Paper: PMC4340119
Gene lists read by software from the paper's tables and supplementary files (Rummagene). Names were converted to human gene symbols, whatever the organism studied; row order is not kept.

Column: 13755_2013_Article_11.nxml--Group; 13755_2013_Article_11.nxml--Unnamed_0
Caption: Table **3**  Median polish for the data in Table 1 after power transformation with λ = 0G1G2G3G4G5G6Column effect
Genes (5): PRB3, BAG6, C6orf47, CLIC1, GPANK1
